Paper: PMC12340132
Gene lists read by software from the paper's tables and supplementary files (Rummagene). Names were converted to human gene symbols, whatever the organism studied; row order is not kept.

Column: 41467_2025_62743_MOESM3_ESM.xlsx-Sheet1_sgRNA_list-gene_id; 41467_2025_62743_MOESM3_ESM.xlsx-Sheet3_Sequence_Result-id
Genes (826): ZNF687, SIM1, HIC2, GRHL1, VSX1, DNMT1, NR4A1, ZNF85, HOXC6, ZNF425, HLF, ZNF724, ZNF684, NFATC2, HMX3, MYRFL, FOXL1, BHLHA9, HEY2, HES5, ZNF563, H1-2, HOXC4, BHLHA15, DVL2, DLX2, ERG, ZNF740, AKNA, MEOX1, KIAA1549, MXD3, E2F3, IRX2, MEOX2, TERF2IP, NFATC4, PROX1, RARB, ASXL3, ZNF730, E2F5, EN2, VSX2, HMGA1, NHLH2, ZIC2, NR2F1, OSR2, PPP2R3B, DNMT3L, IRX3, SIX1, ZNF273, CREB3L2, ZFP3, ZNF135, BLM, HOXA11, L3MBTL3, ZNF142, HOXA13, HES1, NFE2L2, ZNF215, ZNF320, LBX1, SPIN4, ATF3, JMJD1C, ZNF28, ZNF669, ZNF605, OTOP3, EBF4, FEZF1, CHAMP1, EPAS1, PRDM16, FOXQ1, DMRTA2, GATA5, IKZF2, DMRTA1, DPRX, SMYD5, DDX41, STAT3, SLC39A10, THAP5, HOPX, PRDM9, TFAP2A, TFDP3, EGR2, PRRX1, ZNF607, HIVEP1, RUNX3, ZNF280A, NAA10, ZSCAN9, TUB, HMX1, KAT2A, EIF4A1, ZNF296, TSC22D1, HDAC11, ZNF16, H1-6, ZNF354A, TRPS1, ZNF600, ZBED2, MSX2, DDIT3, HOXB7, ZNF251, FBXO41, SOX13, DEPDC1B, RFX6, ZNF74, HOXD4, SIX3, OVOL2, ETS2, HMGB2, PUSL1, HOXD1, ZNF43, WIZ, ZNF704, GCM1, MEIS3, NR1D1, ZNF98, ZNF454, CERS3, FOXS1, DPF1, TFEC, TGIF2LX, ZKSCAN5, PAX8, HOXA6, BOLA1, TP53BP1, ZNF501, PCNA, TBX15, MIDEAS, TBX6, NSD1, ZBTB45, FOS, TOX2, FOXI1, OSR1, LEF1, TP63, HMGXB3, HDAC5, BACH2, DPF3, PPARG, DUXA, FOSL2, ONECUT2, BATF, SOX2, ZNF785, ZFP62, ZBTB40, KNTC1, KLF6, ZFP69B, SMYD1, TIGD4, FAM170A, DBX1, DPF2, DMRT3, ZSCAN20, ST18, RECQL5, JDP2, HES4, HDGFL1, JUN, RCOR3, PLXNB3, NPAS4, MACROD1, HAND2, ZNF257, ZFP92, MYCN, POU3F4, MSX1, KDM6B, SATB1, E2F8, ZSCAN5B, TIPARP, SREBF2, ZNF692, FOXJ1, TCF23, DLX3, PRRX2, SPIC, JUND, ARID4A, HOXB9, ZNF831, KMT5C, OTP, HOXD10, TCF15, ATOH1, ZNF512B, PBX1, MSC, EVX1, FOXF2, HMGA2, DDX11, TGIF2LY, ZNF205, EZH2, GBX2, SPIN2A, CEBPA, ZNF385C, MLLT3, HDAC6, ZNF578, EHMT2, TAL2, ZNF517, HOXC5, HOXA7, NEUROD6, SMARCA4, FOXD2, SIRT1, ZNF706, KLF1, RXRG, RHOXF1, HOXC9, ARNT2, FGD1, TCF21, ZNF589, FOXC1, ACAT1, SOX7, KRAS, SCML4, CBX4, PRDM12, ZNF676, FOXF1, TRMT9B, ZIK1, DUSP12, POGZ, ZNF726, CREB3L1, ZNF714, ZNF229, HEYL, RAPGEF3, NAT8, EBF3, SIX4, DACH2, SHOX2, TLX1, ZNF541, MITF, ETS1, TCF3, PLXNA1, ZNF532, MEIS2, NR5A1, JRKL, INSM1, PRDM6, CBX2, POU2F3, WDHD1, DDX53, DDX19B, H1-0, TCFL5, SOHLH1, CD36, ACAT2, TRMT1, NRK, PTF1A, DQX1, LHX2, ID1, FOXC2, HFM1, RECQL4, GATA6, SIX2, ZBTB12, SOX4, NFE2L3, FBN1, TIGD2, TBX1, THAP8, ZNF92, RNF17, FOXO6, NR6A1, EMX1, ZNF221, ZNF341, BRIP1, ZNF93, MYC, ZNF729, LHX8, ARX, HOXA10, PPP1R13L, SP6, BCL11B, RTEL1, HMBOX1, ZFP1, DNMT3B, ID4, GLI1, REL, E2F7, FOXI2, HDAC9, NCOR1, H1-1, ATOH8, HSF1, HES7, ZSCAN16, WNT8B, ERCC6L, NFKB2, LHX9, ZNF99, ZNF395, IFI16, ZNF7, CREM, ZNF200, ZFPM2, NSUN6, VPS72, GON4L, EBF1, PUS7, ZNF732, ZNF398, TDRD5, PADI4, ZNF793, TDRD1, ETV2, THRA, TBX21, VDR, CDX1, RAD54L, ZNF117, ALX1, BNC2, ZNF789, ATF5, ZNF668, SETDB1, LHX3, BRDT, RGS6, AIRE, PYGO2, SNAI2, PHF6, DDX3Y, DISP3, MIER1, ZBTB22, HSF4, FBL, PAX3, ZNF534, FBLL1, NSUN5, MAF, MYT1L, ZNF623, ZNF701, TWIST1, HOXD9, TFAP2C, PLEK, DRGX, TRIM28, KLF4, TIGD5, ATAD2, ZKSCAN4, ATAT1, GSC, ZNF280C, E2F2, OLIG3, MACROD2, DEAF1, GFI1, TRIM24, ETV4, PLXNA4, SMARCA2, CREBL2, FOXA3, EZH1, TP73, FOXD3, SOX14, RHOXF2B, TBX2, ONECUT1, GATA4, DLX5, MEF2D, NR0B2, POU3F2, MECOM, ZEB2, SATB2, EGR4, RELL2, FAM171B, KAT2B, NR1I2, TEAD4, ZNF783, PUS10, TBX18, FOXH1, ZNF572, ZFP64, SOX11, TCF24, HEY1, CBX6, VAX2, NKX2-5, TCF19, TMEM235, OVOL1, ZBTB18, MESP2, ZNF107, BMAL2, ZNF519, ZFHX2, ZNF775, NKX2-2, SOX18, RUNX2, ZNF526, TFAP2B, TOX, PAX4, HSF5, RNF125, NFIA, POLQ, ZNF491, FOXO1, KLF9, NR4A3, USF1, SOX21, ZFAT, DEPDC1, CBX1, PARP1, JUNB, MAFG, BHLHE41, FOSL1, ZNF716, DDX4, TSC22D2, IRX6, TBX10, DHX37, ZBP1, HOXC8, DBP, IKZF1, MTA3, DHX34, ZNF318, ZNF580, KDM7A, ASPNAT, SPDEF, ZNF707, ZNF71, YEATS2, ZIC5, TARBP1, FOXP2, ZNF334, POU2F2, HLA-DRB5, GPR155, ZFP41, LHX4, ADAMTS17, HDAC7, HOXA3, DEPDC7, PLXNA3, ZNF841, RHOXF2, ZNF813, LBX2, NPAS2, H1-5, TBX19, SIM2, ZNF174, EGR3, DVL3, ZNF662, RPUSD1, ATOH7, RAG1, ZNF543, PITX3, ZKSCAN3, CHD3, ZNF468, IRX5, ZNF474, GATAD2B, PKHD1L1, DMC1, KRTAP5-1, ZFY, ZNF335, ZNF792, DNMT3A, ZFP82, ID2, ZNF467, SLC22A4, ANKZF1, ZBTB32, ZNF610, ZNF208, PADI3, FMNL2, PHF19, SMYD2, CRAMP1, SOHLH2, EHF, ZNF404, HELLS, FOXD4L1, ZNF618, ZNF547, ZNF83, CHD1L, ZNF670, ZNF703, ZNF30, CDX2, ISX, H1-4, PRR12, ZNF648, TRIM66, ZNF391, ALX3, MIER2, ZNF560, MYF6, ASH1L, PAX2, NKX3-2, IRF3, KLF13, TEF, DHX57, TLX3, ISL2, POU5F1, HLTF, PITX2, IRF4, BOLA2B, PLXNA2, ZFYVE26, ZNF90, DMRTB1, ARID3A, MYT1, UHRF1, HLA-DQB1, TRMT11, SUV39H2, E4F1, ZNF738, POU4F3, ZNF836, ZNF696, RAD51, TIGD7, HMX2, ZSCAN2, STK31, DHX58, ZNF544, FOXE3, ZNF300, ZNF514, CREB3L3, MXD4, ZNF681, PCSK6, IRF1, KLF11, IRF8, TET1, ZNF282, SCRT1, SCML2, ADGRA1, SMYD3, MESP1, ZNF695, RELB, SPI1, EN1, MAFA, ZNF57, FOXL2, MYPOP, ZNF556, RFX8, ZNF581, ETV7, ESRRG, ZNF385B, ZMAT4, EGR1, ZNF835, NR1H4, TIGD3, KDM5B, SOX5, ZSCAN1, GLIS2, MACC1, HOXB8, DDX49, TBX4, SALL1, PADI1, ZBTB41, SNAI1, DLX1, TTF2, DLX6, RFX5, EOMES, ZNF382, TCF7, ZNF431, BCL6B, ZNF503, HOXC13, GATA3, SUV39H1, PITX1, ZNF423, HES6, SALL2, ZNF649, FOXN4, RORA, PRMT3, NKX3-1, ESR1, GTF2H2C, HLA-DRB1, ZNF530, MXI1, TLX2, RFXANK, ESCO2, PLXNC1, ZBTB21, KLF2, PLEK2, RAD54B, ZNF746, PADI2, FOSB, HES2, PRDM7, TBX20, SLC4A10, ZNF80, MNX1, PRDM15, MYRF, MST1R, FANCM, NR4A2, ZNF14, HOXD3, SOX12, RFX2, HOXC10, NR3C2, PLEKHA4, BOLA3, ZNF550, TIGD6, ZNF646, MYBL2, POGK, ZIC4, ZSCAN5C, SP5, HOXA9, ZNF8, POU3F3, MAPT, TFAP2E, SIRT7, ZNF213, NFXL1, ORC1, PDX1, DMBX1, FOXD4, AR, NSD2, TAL1, ZNF219, DACH1, STAT4, HOXB13, TFCP2L1, CBX8, ZNF679, TBX3, E2F1, PHF21B, POU6F2, MAFF, ZBTB43, HOXD8, ZNF460, ZNF675, ZBTB7B, ESRRB, ONECUT3, SOX6, ZNF365, ALX4, VAX1, ZNF682, NFE2, KLF12, PLAG1, SOX9, ZNF233, TEAD2, ZBTB9, CDYL2, SP8, NKX2-3, FOXP4, MGMT, ZSCAN10, NFIL3, PWWP2B, DDX39A, CBX5, FOXK1, POU3F1, FOXM1, PLXND1, MYBL1, KLF10, FBXL19, DLX4, BHLHE40, IRF5, HDAC4, CREB3L4, ZNF385D, ZNF555, RCOR2, OTX1, TDRKH, DDX25, LMX1B
